Paper: PMC12808722
Gene lists read by software from the paper's tables and supplementary files (Rummagene). Names were converted to human gene symbols, whatever the organism studied; row order is not kept.

Column: 44321_2025_347_MOESM3_ESM.xlsx-Dataset_EV1-Gene_name
Genes (494): A1BG, A2M, A2ML1, ACTA1, ACTB, ACTBL2, ACTG1, ACTN4, ADA2, ADAMTS13, ADAMTSL2, ADGRF5, ADIPOQ, AFM, AGA, AGR2, AGT, AHNAK, AHSG, ALB, ALDOA, ALDOB, ALDOC, AMBP, AMY1A, AMY2A, ANG, ANGPTL3, ANGPTL6, ANPEP, ANXA1, ANXA3, ANXA4, AOC3, APCS, APOA1, APOA2, APOA4, APOB, APOC1, APOC3, APOC4, APOD, APOE, APOF, APOH, APOL1, APOM, APP, ARG1, ARHGDIB, ARPC1B, ARPC4, ART3, ASPRV1, ATP1A3, ATP5F1A, ATP5F1B, AXL, AZGP1, AZU1, B2M, B4GAT1, BASP1, BCHE, BLMH, BLVRB, BPGM, BPI, C1QA, C1QB, C1QC, C1R, C1RL, C1S, C1orf116, C2, C3, C4A, C4B, C4BPA, C4BPB, C5, C6, C7, C8A, C8B, C8G, C9, CA1, CA2, CA3, CALM3, CALML3, CALML5, CALR, CAMK2A, CAPN1, CAPZA1, CASP14, CAT, CCL14, CD14, CD163, CD44, CD5L, CD93, CDH13, CDH5, CDKN2A, CDSN, CFD, CFH, CFHR1, CFHR5, CFI, CFL1, CFP, CHGA, CHL1, CIBAR1, CILP2, CKB, CKM, CLEC3B, CLIC1, CNDP1, COL1A1, COL6A1, COL6A3, COLEC10, COMP, CORO1A, CP, CPA4, CPB2, CPN1, CPN2, CPQ, CR2, CREG1, CRISP3, CRNN, CRP, CRTAC1, CSF1R, CST1, CST3, CST4, CST6, CSTA, CSTB, CTBS, CTNND2, CTSB, CTSD, CTSV, CTSZ, DAG1, DBH, DCD, DPEP2, DPP4, DSC2, DSG1, DSG2, DSP, ECM1, EEF1A1, ENG, ENO1, ENPP2, EPPK1, EVPL, EXTL2, F10, F11, F12, F13A1, F13B, F2, F5, F7, F9, FABP5, FAH, FAM20C, FAP, FBLN1, FBN1, FCGBP, FCGR3A, FCGR3B, FCHSD2, FCN2, FCN3, FERMT3, FETUB, FGA, FGB, FGL1, FGL2, FKBP1A, FLNA, FN1, FSTL1, FTL, FUCA1, FUCA2, GANAB, GAPDH, GBA1, GBP1, GC, GDI2, GGH, GLIPR2, GOLM1, GOT1, GP1BA, GPI, GPLD1, GPX3, GSDMA, GSN, GSTP1, H1-4, H1-5, H2BC13, H4C1, H6PD, HAGH, HBA1, HBB, HBD, HEG1, HGFAC, HLA-A, HLA-B, HLA-C, HP, HPX, HRG, HSP90AB1, HSP90B1, HSPA1B, HSPA5, HSPA8, HSPB1, HSPG2, HYOU1, ICAM1, ICAM2, ICOSLG, IGF2, IGF2R, IGFALS, IGFBP2, IGFBP3, IGFBP4, IGFBP5, IGFBP6, IL6ST, INHBC, ISLR, ITGAM, ITIH1, ITIH2, ITIH4, IVL, JCHAIN, JUP, KLK14, KLKB1, KNG1, KPLCE, KPRP, KRT10, KRT18, KRT6B, KRTAP11-1, KRTAP13-1, KRTAP13-2, KRTAP13-4, LACRT, LAMA2, LAMA5, LAMB1, LAMP1, LAMP2, LBP, LCAT, LCE1A, LCE1B, LCE1F, LCE2A, LCN1, LCN2, LCP1, LDHB, LGALS3BP, LGALS7, LILRA3, LMAN2, LPA, LRG1, LRP1, LRRC15, LTA4H, LTF, LUM, LYVE1, LYZ, MAN1A1, MASP1, MASP2, MB, MBL2, MCAM, MDH1, MEGF8, MEGF9, MERTK, MINPP1, MMP2, MMP9, MMRN1, MMRN2, MRC1, MSN, MST1, MTA2, MUC5AC, MYH14, MYH9, MYL6, MYOC, NAGLU, NCAM1, NCCRP1, NIF3L1, NOTCH1, NOTCH2, NPC2, NUCB2, OAF, OPRPN, ORM1, P4HB, PARK7, PCOLCE, PCSK9, PCYOX1, PDIA3, PEAR1, PEBP1, PEBP4, PEPD, PERP, PF4, PF4V1, PFKP, PFN1, PGAM1, PGD, PGLYRP1, PGLYRP2, PI3, PIGR, PIP, PKM, PLA2G7, PLEK, PLG, PLP2, PLTP, PLXDC2, PLXNB1, PNP, PON1, POTEB2, PPBP, PPIA, PPL, PRDX1, PRDX2, PRDX6, PRG2, PROC, PROCR, PROS1, PROZ, PRSS8, PRTN3, PSMA4, PSMA6, PSMB1, PSMB2, PSMB3, PSMB5, PTGDS, PZP, QSOX1, RARRES2, RBP4, RNASE1, RNASE2, RNASE4, RNASE7, RNF112, RPS3, RTN4RL2, S100A12, S100A14, S100A7, S100A8, S100A9, SAA1, SAA2, SAA2-SAA4, SBSN, SCGB2A1, SCO2, SELENBP1, SELENOP, SELL, SELP, SERPINA1, SERPINA10, SERPINA3, SERPINA4, SERPINA5, SERPINA6, SERPINA7, SERPINB1, SERPINB12, SERPINB3, SERPINB4, SERPINC1, SERPIND1, SERPINF1, SERPINF2, SH3BGRL, SHBG, SIGLEC14, SLPI, SOD1, SOD3, SPARC, SPINK5, SPP2, SPRR1A, SPRR2B, SSC5D, TAGLN2, TALDO1, TCN1, TF, TFRC, TGFBI, TGM1, TGM3, THBS1, THBS4, TIE1, TIMP1, TIMP2, TKT, TLN1, TMSB4X, TNC, TNXB, TPM4, TTR, TUBB1, TUBB2B, TUBB3, TUBB4B, TXN, UBA1, UBC, VASN, VASP, VCAM1, VCL, VIM, VNN1, VTN, VWF, WARS1, YWHAE, YWHAQ, YWHAZ, ZG16B

Column: 44321_2025_347_MOESM4_ESM.xlsx-Dataset_EV2-Gene_name
Genes (421): A1BG, A2M, A2ML1, ABI3BP, ACE, ACTA1, ACTB, ACTN1, ADA2, ADAMDEC1, ADAMTS13, ADAMTSL2, ADAMTSL4, ADGRF5, ADIPOQ, AFM, AGA, AGT, AHSG, ALAD, ALB, ALCAM, ALDOA, ALDOB, AMBP, AMY2A, ANG, ANPEP, ANXA1, ANXA2, AOC3, APCS, APOA1, APOA2, APOA4, APOB, APOC1, APOC3, APOC4, APOD, APOE, APOF, APOH, APOL1, APOM, ARG1, ARHGDIB, ART3, ASGR2, ATRN, AZGP1, AZU1, B2M, B3GNT2, BASP1, BCHE, BLMH, BLVRB, BST1, BTD, C1QA, C1QB, C1QC, C1R, C1RL, C1S, C2, C2CD3, C3, C4A, C4B, C4BPA, C4BPB, C5, C6, C7, C8A, C8B, C8G, C9, CA1, CA2, CACNA2D1, CADM1, CALML5, CALR, CASP14, CAT, CCL14, CD109, CD14, CD163, CD44, CD5L, CD93, CDH1, CDH13, CDH2, CDH5, CDSN, CFD, CFH, CFHR1, CFHR2, CFHR3, CFHR5, CFI, CFL1, CFP, CHL1, CLEC3B, CLIC1, CLU, CNDP1, CNTN1, COL18A1, COL1A1, COL6A1, COL6A3, COLEC10, COLEC11, COMP, CORO1A, CP, CPA4, CPB2, CPN1, CPN2, CPQ, CRISP3, CRNN, CRP, CRTAC1, CSF1R, CST3, CST6, CSTA, CSTB, CTBS, CTSB, CTSD, CTSS, CTSZ, DBH, DCD, DPEP2, DPP4, DSC1, DSG1, DSG2, DSP, ECM1, EEF1A1, EFEMP1, EGFR, ENG, ENO1, ENPP2, EXTL2, F10, F11, F12, F13A1, F13B, F2, F5, F7, F9, FABP5, FAH, FAM20C, FBLN1, FBN1, FCGBP, FCGR3B, FCN2, FCN3, FETUB, FGA, FGB, FGFR1, FGG, FLNA, FN1, FSTL1, FUCA1, FUCA2, GAPDH, GC, GDI2, GGH, GLIPR2, GOT1, GP1BA, GPLD1, GPX3, GSN, GSR, GSTP1, H4C1, H6PD, HABP2, HBA1, HBB, HBD, HGFAC, HLA-A, HLA-C, HP, HPX, HRG, HSP90B1, HSPA1B, HSPA5, HSPA8, HSPB1, HSPG2, HYOU1, ICAM1, ICAM2, ICOSLG, IGF2, IGF2R, IGFALS, IGFBP2, IGFBP3, IGFBP4, IGFBP5, IGFBP6, IGFBP7, IL1RAP, IL6ST, INHBC, ISLR, ITGB1, ITIH1, ITIH2, ITIH3, ITIH4, JCHAIN, JUP, KIT, KLKB1, KNG1, KPRP, LAMB1, LAMP1, LAMP2, LBP, LCAT, LCN1, LCN2, LCP1, LDHA, LDHB, LGALS3BP, LGALS7, LILRA3, LMAN2, LPA, LRG1, LRP1, LTA4H, LTBP1, LTF, LUM, LYVE1, LYZ, MAN1A1, MARCO, MASP1, MASP2, MBL2, MCAM, MDH1, MEGF8, MINPP1, MMP2, MMRN1, MMRN2, MPO, MRC1, MST1, MYH9, MYL6, NAGLU, NCAM1, NCAM2, NEO1, NID1, NOTCH1, NOTCH2, NRP1, OAF, OLFM1, ORM1, P4HB, PARK7, PCOLCE, PCSK9, PCYOX1, PDIA3, PEBP4, PEPD, PF4, PFN1, PGAM1, PGK1, PGLYRP1, PGLYRP2, PI16, PIGR, PIP, PKM, PKP1, PLA2G7, PLEK, PLG, PLTP, PLXDC2, PNP, POF1B, PON1, POSTN, PPBP, PPIA, PRDX1, PRDX2, PRDX6, PRG2, PRG4, PROC, PROCR, PROS1, PROZ, PSMA7, PSMB1, PSMB5, PTGDS, PTPRF, PTPRG, PTPRJ, PTPRS, PVR, PZP, QSOX1, RARRES2, RBP4, RNASE1, RNASE2, RNASE4, RNASE7, ROBO4, S100A7, S100A8, S100A9, SAA1, SAA2, SAA2-SAA4, SBSN, SELENBP1, SELENOP, SELL, SELP, SERPINA1, SERPINA10, SERPINA3, SERPINA4, SERPINA5, SERPINA6, SERPINA7, SERPINB12, SERPINB3, SERPINC1, SERPIND1, SERPINF1, SERPINF2, SERPING1, SHBG, SLC3A2, SLPI, SOD1, SOD2, SOD3, SPARC, SPARCL1, SPP1, SSC5D, TAGLN2, TALDO1, TF, TFRC, TGFBI, TGM1, TGM3, THBS1, THBS4, TIE1, TIMP1, TIMP2, TKT, TLN1, TMSB4X, TNC, TNXB, TPI1, TPM3, TPM4, TTR, TUBA1B, TUBB2B, TXN, UBC, VASN, VCAM1, VCL, VNN1, VTN, VWF, YWHAE, YWHAZ
